Paper: PMC12925576
Gene lists read by software from the paper's tables and supplementary files (Rummagene). Names were converted to human gene symbols, whatever the organism studied; row order is not kept.

Column: mmc4.xlsx-Q1_v_Q4_DE_OVcomplex-Unnamed_30
Genes (242): C11orf87, COX7B2, CSMD1, AGMO, NLRP11, CCDC177, KIAA0319, SLC30A10, VWC2, UTS2R, RFX4, FOXD1, CACNG5, NGB, ZPBP2, TEX15, LRRC9, BTBD17, IFNW1, POMC, RBPJL, C16orf82, LRP4, OR7A5, SLCO1B1, ACTL8, ACP7, TM4SF5, HOXC13, HOXC11, TOX3, IAPP, PAGE2, WDR87, FAM9B, MAP1LC3C, ZCCHC12, TBX20, FAM133A, NXPH2, GRB14, MAGEA12, DLX1, CBLN2, DPYSL5, MAGEB6, SSMEM1, TAGLN3, IGDCC3, NLRP14, SOX3, EDN3, RXRG, LCNL1, GATA5, CDH7, TCEAL2, CRNN, MEIOB, FREM2, ADAMTS19, MUC15, CSAG1, HOXC12, FAM47E-STBD1, NEFH, NPFFR2, GFY, CPEB1, SIM1, XAGE5, CELF3, SLIT1, ALPI, ADAMTS9, NKAIN2, TUBB2B, DKK4, AFF2, OR52E6, PCDH10, PRLHR, MCHR2, DDX53, FOXE1, DMRTA2, MLC1, LRTM2, ARHGAP36, LHX2, PRAC2, BEND4, IRX4, CYP1A2, NOTUM, ADAMTS20, TMEFF2, GPR50, CCR8, SLC7A3, SSX1, ADAM2, CST9, SPAG11B, HTR6, NPY2R, GABRR1, SPSB4, TFF2, GLP1R, SLC38A8, PRDM9, TMEM132D, SYCE1, TEX35, ONECUT1, LHFPL3, NR0B2, ALX1, IQCM, FSTL5, MAGEC1, SCTR, NKX2-4, HPSE2, ONECUT2, CNPY1, PAX7, MAGEA3, FTHL17, WSCD2, NLRP4, C2orf72, GJA8, MAFA, CAMK2N2, TCEAL6, CT55, GPR101, KCNE5, CTAG2, HPCAL4, EYA1, LCN8, OSTN, RAD21L1, SOHLH1, MSX2, UPK3A, SEZ6L, DMRT3, SYCN, IGF2BP3, DSC1, TAF7L, TCF24, GRIN2B, POU3F3, TUBA3C, PAGE2B, PRB2, ISM2, DGKB, HOXD13, SMIM43, ONECUT3, NAA11, TLX2, IGF2BP1, PAQR9, DISP3, SIX1, HTR3C, SOX21, FSTL4, CFHR4, C1QL2, IFNL4, ABCG8, POU4F1, OTOP1, LYPD8, DMRTB1, COL2A1, SOST, AKR1C4, TMSB15A, OR3A2, DDN, SP5, GTSF1, TAFA4, CELA3A, TACR3, HNRNPCL3, TMPRSS15, RIMKLA, PIK3C2G, DNER, DGKK, ZNF479, IL22RA1, HOXB13, TDRD12, GLB1L3, NKX6-3, INA, TPTE, KRT74, MUC6, ZIC3, SPATA31C1, SP8, PAH, TDRD15, CNNM1, SLC6A5, APOA5, MAGEB1, ANKRD34B, MEIOC, OR1F1, SLC35F1, CUX2, ACTN2, SLC30A3, KRT38, FGF20, CASP14, KLF14, ANKRD63, TSPEAR, CNTN4, SLC10A4, ANO1, KLHL13, PAPOLB, OR3A1, AQP6, USH1G, CALY, PAGE1

Column: mmc5.xlsx-Q1_v_Q4_OVR1-Unnamed_19
Genes (368): PFN3, ANKRD30BL, TVP23C-CDRT4, LRRN1, XKR7, ILDR2, IGLON5, MCHR2, PAX7, TUBB8B, TENT5D, GALNT13, FGF3, LRRC9, SLC35F1, TMEM132B, SPOCK3, CNNM1, MC4R, GRB14, LRP4, SIX2, SLC16A12, IGFBPL1, CELF3, MAFA, GRPR, HOXD12, IRX4, ATP1A2, POPDC1, NKX1-2, IMPG2, CCKAR, FGF4, PTF1A, MUC2, PAH, PIRT, SPRR1B, OR3A1, TEX26, ARHGAP36, TMEM238L, ADGRV1, SSTR3, SELENOV, TLL2, FGF8, AFF2, CNGA2, PKHD1, AKR1C4, FAM169A, ONECUT2, ANHX, IGDCC3, NKX6-1, NOL4, SSX1, INA, CACNG6, MEIOC, POMK, KRT38, SLC30A3, KCNJ18, RPRML, DMRT2, SMYD1, ZFP69B, ZCCHC12, OR7A5, CENPVL3, FOXO3B, COL2A1, ONECUT1, CYP2B6, ANO1, RHBDL3, RFX4, PRPF8, UNC93A, SFRP5, NPY2R, RAB3B, ABCC12, ISM2, NOTUM, DIPK1C, PAPOLB, ASTL, CBLN2, ZNF728, PLEKHD1, ZDHHC22, FREM2, RPA1, DCAF8L2, DBX1, GCOM1, UGT2B17, PRLR, KCNH5, EN2, SPMIP5, HPSE2, VWA2, NR0B2, KRT85, ADAMTS9, CCDC177, HNF1A, POMC, BHLHA9, TM4SF5, ELAPOR1, NXPH2, DKK4, DSC1, DACH2, C16orf82, TUBA3E, HOXC12, ACTL8, PPP2R2C, MPPED1, APOH, MTCL1, DPPA4, KCNS1, MAGEA10, PAX1, KRT77, SPRR2D, DCDC2C, SERPINA6, TSPEAR, ATP12A, TDRD12, ANGPTL1, NDST4, BEND4, GPR83, OR2T33, ZNF724, FRMPD2, TMEM229A, COL28A1, KLHL40, RBFOX3, FRMD1, OSTN, EPHA7, CLDN19, TP63, RFX6, OVGP1, PCDH11X, PGR, FOXE1, APOA5, DLX6, FLRT3, SPATA16, GPR101, CACNA1G, HELT, WSCD1, SLC38A8, TMEFF1, MOS, PLXNA4, TSR1, OPRPN, CUX2, ZNF679, GPR142, ADGRL3, CCDC85A, CELA3A, GP2, CASR, SMOC1, LIN28B, CNTN4, HPCAL4, SOX21, OR3A2, CERS3, BTBD17, NRAP, C2CD4C, DPYSL5, GRIN2C, NEUROD1, ALX1, TRPV3, SP7, TNFRSF19, KLHL13, KCNF1, SHH, CCKBR, KIAA0319, IVL, ZIC3, ZMAT4, LHCGR, ASCL1, TEX15, TMSB15A, SCTR, WSCD2, DISP3, NOMO3, ALLC, OR52P1, CCDC169-SOHLH2, WNT8B, ACBD7, DCX, MAPK4, GPR156, SLIT1, FOXI2, CAPN6, GLB1L3, MAP1LC3C, EDN3, DOC2B, SYCN, SLC17A8, GAD2, SDK2, SDK1, UTS2R, LAMA1, NPHS2, TOX3, GLT1D1, GLP1R, TUBB2B, SMG6, ECEL1, OR51B4, SP5, PCSK9, ADAMTS20, C11orf87, TMEM151B, FAM47E-STBD1, PIK3C2G, DGKK, KRT75, OR1N1, TMEM178B, SIX3, THSD7B, RAP1GAP2, IGF2BP3, PLP1, TBX1, KHDRBS2, ABTB3, MTNR1A, IFNL4, OR2H2, SOX3, LRATD1, OR1F1, TLX2, RIMKLA, POU3F3, WDR87, SV2C, SLC6A14, PAX3, SERPINA4, BARHL2, ANKRD33, ADAMTS19, PAQR5, CACNA1S, TAAR1, LRP1B, FSTL4, NELL1, NEFH, GPX5, TRIM43B, USH1G, NKAIN4, IGSF1, NAT16, NEUROG1, CTXND1, IHH, TACR3, CDH10, ABCG8, CRCT1, ALOX15, SP9, IAPP, BRINP1, COL26A1, RGS8, DLX5, HTR1E, ELFN2, PAK5, GFRA4, GPC3, VIL1, GRIN2B, CELA3B, PAQR9, NLRP4, GATA5, NBPF4, KCNN1, CACNG5, KNG1, TMEM221, CHRM3, SPSB4, OPRM1, IRS4, INSM1, PRLHR, OR51B5, TNP2, GPRC6A, ANKRD34B, KRT74, CNPY1, B3GALT5, KLHL11, ST8SIA3, SOHLH1, TAGLN3, SMIM43, DMRTA2, ELF5, SALL1, CYP2W1, UGT3A1, ZSCAN4, PENK, PLCXD2, SUPT20HL2, ASTN1, TAF7L, ZIC1, ANKRD63, ATP8A2, AGMO, SHISA6, SOX11, TBX20, LMTK1, LCE3E, RBPJL, SLC10A4, GABRR1, THBS4, NHLH2

Column: mmc6.xlsx-Q1_v_Q4_OVR2results-Unnamed_20
Genes (174): SOHLH1, TDRD12, ZIC3, CGA, GIPC2, HTR3C, MEIOC, NKAIN2, PAGE2B, CRNN, NTS, ACTL8, CNTN4, KLHL34, AWAT1, RFX4, SPAG11B, NKX2-4, FAM133A, MAGEA9, BARHL2, B4GALNT2, NXPH2, ALPI, SOST, ITGB3, NKX6-1, MAGEC1, MAGEA12, TCEAL6, GRIK2, KRT74, RPA2, MAFA, GJA8, NPFFR2, FOXD1, TPTE, DNAH8, MLNR, MAGEA6, SLC6A3, SPAG11A, KLRF2, GAGE1, SMIM43, CSH2, ZPBP2, MEIOB, DACH2, TUBA3C, DMRTA2, LYPD8, ALX4, GFY, RAX, DSC1, TBX20, SSMEM1, NGB, PRAC2, CAMK2N2, RBP4, ZYG11A, SLC30A3, SLC1A6, CYP1A1, ALX1, OR3A2, DGKB, CT55, PAGE5, A3GALT2, IL36G, TACR3, TLX2, CCDC177, EPHX3, PAGE1, NAA11, C14orf39, UPK3A, IFNL4, MCHR2, SIM1, LCNL1, CHP2, SSX1, GPAT2, LIN28A, DMRT1, SOX21, DMRT2, AFF2, MAGEB1, TCF24, INA, FTHL17, SLC6A15, RAD21L1, ACTN2, TMSB15A, ASB4, FAM47E-STBD1, WDR87, PRLHR, DPYSL5, HAL, CDH12, DDX53, PRDM9, FAM9B, SYCP2, SP8, NEFH, TSHR, IGFBPL1, KLHL1, DCAF4L2, VWC2, CDH7, TAFA4, LMX1A, TNP2, LRP4, PAGE2, COX7B2, PLAC1, SLC7A3, ZIC2, IRX4, AKR1C4, DISP3, GRIN2C, ANKRD63, SUPT20HL2, GPR33, SEMA3E, LHX2, TAS2R60, MMP13, TRIM63, SOX30, TEX15, ZNF536, MAP7D2, ZIC5, HOXD13, CPEB1, EYA1, PAX6, TDRD15, IQCM, MGAT4D, ISM2, MAGEA3, MAGEB2, FLT3, NBPF4, GPR50, PRDM13, MRGPRE, CBLN2, IMPG2, GRIA4, GPR101, POU4F1, CACNG5, ZCCHC12, CNTNAP5, TLX3, C1orf185, PAH, HEMGN
